Source: Rummagene, which extracts columns of genes from supplementary tables. Genes are given as human symbols even where the study used another organism, and not in the table's order.

Genes (469): ABCA1 ABCA4 ABCA5 ABCG1 ACBD7 ADAM19 ADAMTS13 ADAMTS16 ADAMTS18 ADAMTS6 ADAP1 ADARB1 ADGRE2 ADGRF3 ADGRL3 ADRB2 AFF2 AFF3 AHNAK AIFM2 AKAP12 ALKBH2 AMBP ANGPTL2 ANKRD26 ANKRD33B ANKRD34A ANKRD63 APC2 APLN APOBEC3B APOBEC3H APOBR ARHGAP22 ARHGAP29 ARHGAP9 ARHGEF11 ARHGEF4 ARMC12 ARMH1 ARSG ASS1 ATP1A3 ATP9A BARX1 BCAR3 BCL2 BEST3 BHLHA15 BICDL1 BLNK BMP3 BMP6 BMP8A BNIP5 BTG2 BTK C1QL1 C3orf18 C5AR2 CAB39L CACNA1A CACNG6 CAPG CAPN5 CARD11 CARD6 CATSPERG CBLN3 CCDC157 CCDC187 CCDC69 CCL5 CCM2L CCND1 CCR7 CD163L1 CD19 CD300A CD300LF CD33 CD37 CD48 CD52 CD72 CD82 CD84 CD93 CD96 CDHR4 CEACAM1 CFAP184 CFAP418 CHAT CHI3L2 CHRD CLEC2D CLIC1 CLMB CMTM2 COBLL1 COL9A3 CORO1A CORO1B CORO2B CPNE5 CREB5 CREG1 CSAD CSF1R CSMD1 CTSH CTSS CXCR2 CXCR4 CXXC5 CYB5R2 CYRIA DDAH2 DDIT4L DDN DENND3 DGKG DLL3 DMD DNAJB2 DOCK11 DOCK2 DOCK6 DOCK8 DPEP1 DUSP1 DUSP15 DUSP6 EAF2 EDA EFEMP2 EFNB1 EFR3B EMILIN1 EMILIN2 EMP1 ENG EPAS1 EPHA7 EPHB2 EPN2 ERMP1 ERVH48-1 ETNK2 ETS2 EXOC3L2 FAIM FAM81A FBXO32 FBXO6 FCGR2A FCGRT FCMR FCRLA FGD2 FGFBP2 FGFR1 FLRT1 FLT3 FNDC5 FPGT FRG2B FRG2C FRK FSIP1 FYB1 GAB3 GALNT14 GALNT3 GATA3 GBGT1 GCSAM GIPC3 GLDC GNG2 GPAT3 GPR146 GPR158 GPR160 GPR78 GPRIN3 GRAMD1C GRK5 GSN GSTA4 GSTM4 GYPC H2BC12 H3C6 HFE HGSNAT HHEX HOXA13 HR HS3ST1 HSF4 HSH2D HTRA3 HVCN1 HYDIN ICAM1 ICAM3 IFITM1 IFTAP IGFBP4 IGFBP7 IGLL1 IL16 IL1B IL1R1 IL2RG ILDR2 INHBE INSC IRAK3 IRF5 IRF8 IRGM ISM1 ITGB2 ITPKA ITPR2 JADE2 JAK3 JOSD2 KBTBD13 KCNA2 KCNH2 KCNH8 KCNS3 KIAA1210 KIAA1671 KIF12 KIRREL2 KLHL27 KLHL29 KLHL30 KMO KREMEN1 KREMEN2 LACC1 LAT2 LCP1 LCT LFNG LGALS1 LGALS9 LILRA1 LMNA LMO2 LRRC3B LSR LST1 LTA LTB LY86 LY9 LYN MAFA MAGI1 MAML2 MANSC1 MAP1B MATN1 MCC MECOM MEGF11 MLC1 MMP17 MN1 MPO MRAS MST1 MTSS1 MTUS2 MUC1 MYO1F MYOCD MYORG N4BP3 NBR1 NCAM2 NCKAP5 NDFIP2 NEDD9 NEK3 NIBAN3 NIPSNAP3B NKAIN3 NKAIN4 NKG7 NOL4 NOS3 NPDC1 NPPC NPR1 NPR2 NRP1 NRROS NRXN2 NTN1 NTSR1 NYAP1 OLFML2A OPLAH OSR2 OTUD7A OVCH2 PCDH10 PCSK6 PDGFA PEAR1 PELI3 PHLDA1 PIK3R6 PIM1 PKD1L2 PLAC8 PLCH1 PLEKHH1 PLIN4 PLS1 PPFIBP2 PPM1F PROM1 PROS1 PRR19 PRR29 PSD4 PSTPIP1 PTGDR PTGER4 PTPN14 PTPN22 PTPRB PTPRE RAB3B RAC2 RAP1GAP2 RASGEF1B RASGRP4 RASSF10 RASSF2 RCN3 REEP1 RERGL RFESD RFTN1 RGS16 RINL RPH3AL RTN4R S100A1 S100A4 SASH3 SCN1A SCN3A SCN4A SCN9A SDC2 SDC3 SEMA3A SEMA3B SEMA3D SEMA4A SEMA4G SEMA5A SERINC2 SERPINB12 SERPINI1 SEZ6L SH2D3C SH3BP2 SH3BP5 SH3KBP1 SHISA3 SIGLEC15 SLC16A3 SLC22A11 SLC26A9 SLC29A4 SLC2A8 SLC75A1 SLC7A7 SLITRK1 SLITRK5 SMIM24 SMIM3 SMPD1 SNAI3 SNPH SOCS2 SORL1 SOWAHD SPARC SPIB SPINT1 SPNS2 SPNS3 SPRY1 SPRY2 SPTA1 SPTBN2 ST8SIA5 STK33 STON2 SUCNR1 SULF2 SUSD3 SYNPO2 SYP SYT11 TAGAP TANC1 TBX21 TBXA2R TCP11L2 TENT5C TERT TEX19 TFPI TGFB1I1 TGFB3 TIE1 TIFAB TLL2 TLR10 TLR6 TMC8 TMEM178A TMEM236 TMEM44 TMEM52 TMT1A TNFRSF21 TNFSF10 TNFSF4 TRAF3IP3 TRIM71 TRIM72 TRPC4 TRPM2 TSPAN13 TSPOAP1 TTC16 TTLL3 TUBA4A UBASH3B UGT3A1 UNC13A VAT1L VPREB3 VSIG10 WT1 XBP1 XKR4 XPNPEP2 ZDHHC14 ZNF423 ZNF487 ZNF575 ZNF829 ZNRF1
Column: 40164_2026_847_MOESM2_ESM.xlsx-REH_-_BRM014_vs_Control-Ensembl_ID

Genes (468): ABCA1 ABCA4 ABCA5 ABCG1 ACBD7 ADAM19 ADAMTS13 ADAMTS16 ADAMTS18 ADAMTS6 ADAP1 ADARB1 ADGRE2 ADGRF3 ADGRL3 ADRB2 AFF2 AFF3 AHNAK AIFM2 AKAP12 ALKBH2 AMBP ANGPTL2 ANKRD26 ANKRD33B ANKRD34A ANKRD63 APC2 APLN APOBEC3B APOBEC3H APOBR ARHGAP22 ARHGAP29 ARHGAP9 ARHGEF11 ARHGEF4 ARMC12 ARMH1 ARSG ASS1 ATP1A3 ATP9A BARX1 BCAR3 BCL2 BEST3 BHLHA15 BICDL1 BLNK BMP3 BMP6 BMP8A BNIP5 BTG2 BTK C1QL1 C3orf18 C5AR2 CAB39L CACNA1A CACNG6 CAPG CAPN5 CARD11 CARD6 CATSPERG CBLN3 CCDC157 CCDC187 CCDC69 CCL5 CCM2L CCND1 CCR7 CD163L1 CD19 CD300A CD300LF CD33 CD37 CD48 CD52 CD72 CD82 CD84 CD93 CD96 CDHR4 CEACAM1 CFAP184 CFAP418 CHAT CHI3L2 CHRD CLEC2D CLIC1 CLMB CMTM2 COBLL1 COL9A3 CORO1A CORO1B CORO2B CPNE5 CREB5 CREG1 CSAD CSF1R CSMD1 CTSH CTSS CXCR2 CXCR4 CXXC5 CYB5R2 CYRIA DDAH2 DDIT4L DDN DENND3 DGKG DLL3 DMD DNAJB2 DOCK11 DOCK2 DOCK6 DOCK8 DPEP1 DUSP1 DUSP15 DUSP6 EAF2 EDA EFEMP2 EFNB1 EFR3B EMILIN1 EMILIN2 EMP1 ENG EPAS1 EPHA7 EPHB2 EPN2 ERMP1 ERVH48-1 ETNK2 ETS2 EXOC3L2 FAIM FAM81A FBXO32 FBXO6 FCGR2A FCGRT FCMR FCRLA FGD2 FGFBP2 FGFR1 FLRT1 FLT3 FNDC5 FPGT FRG2B FRG2C FRK FSIP1 FYB1 GAB3 GALNT14 GALNT3 GATA3 GBGT1 GCSAM GIPC3 GLDC GNG2 GPAT3 GPR146 GPR158 GPR160 GPR78 GPRIN3 GRAMD1C GRK5 GSN GSTA4 GSTM4 GYPC H2BC12 H3C6 HFE HGSNAT HHEX HOXA13 HR HS3ST1 HSF4 HSH2D HTRA3 HVCN1 HYDIN ICAM1 ICAM3 IFITM1 IFTAP IGFBP4 IGFBP7 IGLL1 IL16 IL1B IL1R1 IL2RG ILDR2 INHBE INSC IRAK3 IRF5 IRF8 IRGM ISM1 ITGB2 ITPKA ITPR2 JADE2 JAK3 JOSD2 KBTBD13 KCNA2 KCNH2 KCNH8 KCNS3 KIAA1210 KIAA1671 KIF12 KIRREL2 KLHL29 KLHL30 KMO KREMEN1 KREMEN2 LACC1 LAT2 LCP1 LCT LFNG LGALS1 LGALS9 LILRA1 LMNA LMO2 LRRC3B LSR LST1 LTA LTB LY86 LY9 LYN MAFA MAGI1 MAML2 MANSC1 MAP1B MATN1 MCC MECOM MEGF11 MLC1 MMP17 MN1 MPO MRAS MST1 MTSS1 MTUS2 MUC1 MYO1F MYOCD MYORG N4BP3 NBR1 NCAM2 NCKAP5 NDFIP2 NEDD9 NEK3 NIBAN3 NIPSNAP3B NKAIN3 NKAIN4 NKG7 NOL4 NOS3 NPDC1 NPPC NPR1 NPR2 NRP1 NRROS NRXN2 NTN1 NTSR1 NYAP1 OLFML2A OPLAH OSR2 OTUD7A OVCH2 PCDH10 PCSK6 PDGFA PEAR1 PELI3 PHLDA1 PIK3R6 PIM1 PKD1L2 PLAC8 PLCH1 PLEKHH1 PLIN4 PLS1 PPFIBP2 PPM1F PROM1 PROS1 PRR19 PRR29 PSD4 PSTPIP1 PTGDR PTGER4 PTPN14 PTPN22 PTPRB PTPRE RAB3B RAC2 RAP1GAP2 RASGEF1B RASGRP4 RASSF10 RASSF2 RCN3 REEP1 RERGL RFESD RFTN1 RGS16 RINL RPH3AL RTN4R S100A1 S100A4 SASH3 SCN1A SCN3A SCN4A SCN9A SDC2 SDC3 SEMA3A SEMA3B SEMA3D SEMA4A SEMA4G SEMA5A SERINC2 SERPINB12 SERPINI1 SEZ6L SH2D3C SH3BP2 SH3BP5 SH3KBP1 SHISA3 SIGLEC15 SLC16A3 SLC22A11 SLC26A9 SLC29A4 SLC2A8 SLC75A1 SLC7A7 SLITRK1 SLITRK5 SMIM24 SMIM3 SMPD1 SNAI3 SNPH SOCS2 SORL1 SOWAHD SPARC SPIB SPINT1 SPNS2 SPNS3 SPRY1 SPRY2 SPTA1 SPTBN2 ST8SIA5 STK33 STON2 SUCNR1 SULF2 SUSD3 SYNPO2 SYP SYT11 TAGAP TANC1 TBX21 TBXA2R TCP11L2 TENT5C TERT TEX19 TFPI TGFB1I1 TGFB3 TIE1 TIFAB TLL2 TLR10 TLR6 TMC8 TMEM178A TMEM236 TMEM44 TMEM52 TMT1A TNFRSF21 TNFSF10 TNFSF4 TRAF3IP3 TRIM71 TRIM72 TRPC4 TRPM2 TSPAN13 TSPOAP1 TTC16 TTLL3 TUBA4A UBASH3B UGT3A1 UNC13A VAT1L VPREB3 VSIG10 WT1 XBP1 XKR4 XPNPEP2 ZDHHC14 ZNF423 ZNF487 ZNF575 ZNF829 ZNRF1
Column: 40164_2026_847_MOESM2_ESM.xlsx-REH_-_BRM014_vs_Control-symbol

Genes (994): A4GALT AACS ABAT ABCA1 ABCB1 ABCG1 ABHD4 ABHD8 ABTB1 ACBD7 ACKR1 ACOXL ACP3 ACP6 ACSBG1 ACSF2 ACSS1 ADA2 ADAM15 ADAMTS13 ADAMTS14 ADAMTS6 ADAP1 ADD2 ADGRB2 ADGRG1 ADGRL1 ADGRL2 ADM ADTRP AEBP1 AGBL2 AGO4 AHNAK AHNAK2 AHR AHSP AIF1 AIF1L AIG1 AJUBA AKAP13 AKR1C1 AKR1C2 AKR1C3 ALAS2 ALCAM ALDH1A1 ALDH3B1 ALOX5 AMDHD1 AMER1 AMHR2 AMN AMN1 ANK3 ANKRD27 ANKRD33B ANKRD6 ANO9 ANPEP ANTXR2 ANXA2R APBB2 APLN APLNR APLP1 APOBEC2 APOBEC3F APOBR APOL1 AQP1 AQP10 ARHGAP22 ARHGAP23 ARHGAP25 ARHGAP30 ARHGAP31 ARHGAP42 ARHGAP6 ARHGAP9 ARHGEF40 ARID3B ARL11 ARMH1 ARRDC4 ARSD ASB9 ASIC1 ASIC3 ASIC4 ATOSA ATP1A2 AZGP1 B4GALNT3 BAHCC1 BAIAP2L1 BAIAP2L2 BAMBI BANK1 BBS12 BCL3 BCL6 BCL6B BEGAIN BEST3 BIK BLNK BLVRB BMERB1 BMF BMP2K BMP3 BNIP3 BRSK1 BST2 BTBD19 BTG2 BTK C11orf21 C12orf75 C16orf54 C17orf100 C1orf116 C1orf21 C20orf203 C2orf76 C3orf18 C3orf80 CA1 CA2 CA9 CABLES1 CACFD1 CADM1 CALCOCO1 CALCRL CAMK1 CAMKV CAMSAP2 CAPG CAPN5 CAPS CARD11 CARD16 CARD9 CASP1 CASTOR2 CATSPER1 CBX2 CCDC102A CCDC121 CCDC136 CCDC74A CCDC74B CCDC88B CCDC92 CCDC9B CCNG2 CCR2 CCR5 CCR7 CCRL2 CD163L1 CD19 CD22 CD27 CD276 CD300A CD38 CD3D CD4 CD44 CD48 CD52 CD7 CD74 CD79B CD84 CD96 CDH1 CDH23 CDH24 CDHR4 CDKN1C CDPF1 CEBPD CEL CELA2B CELSR1 CELSR3 CEP170B CES4A CETP CFAP418 CHST15 CIITA CIMAP1B CLCN4 CLDN4 CLEC11A CLN3 CLU CMPK2 CMTM3 CNOT12 COL6A5 CORO1A COXFA4L2 CPAMD8 CPEB4 CPS1 CRAT CRB2 CRB3 CREB3L1 CREB5 CRLF1 CRPPA CRYBA4 CRYL1 CSAD CSF2RB CST7 CTSF CTSS CTSV CTSW CUL7 CXCL8 CXCR4 CYBA CYFIP2 CYP1B1 CYRIA CYTIP DAPK1 DAPP1 DDN DDX43 DENND1C DENND2D DEPP1 DES DGAT2 DGKG DHCR7 DLG3 DLL4 DMD DNAAF3 DNAJB2 DNAJC12 DNAJC28 DNM3 DOK2 DOK3 DPEP1 DPYSL2 DRAM1 DTX3 DUSP16 DUSP2 DUSP23 DYRK1B ECHDC2 EFCAB12 EFHC2 EGFL7 EGR1 EHD2 EHD4 ELFN2 ELL2 ELOVL6 EMILIN1 EMP2 ENG ENPP3 EPAS1 EPB42 EPOR ERMAP ERVH48-1 ESR1 ESR2 ESRP2 ETS1 ETV5 EVA1C EVI2B EVL EZH1 F8 FABP6 FADS1 FADS2 FAM124B FAM153A FAM171A2 FAM178B FAM86B1 FBLN5 FBN1 FBXO10 FBXO32 FBXO44 FCER1A FCGR2A FCGR2B FCMR FCRL1 FCRLA FES FGD3 FGD4 FGF2 FGFR3 FLI1 FLNA FMNL1 FN3K FOXL1 FOXO6 FPR3 FRMD4B FRY FST FUT1 FYN FZD7 GABRB2 GAD1 GADD45A GAL GALNS GALNT14 GALNT18 GAS2L2 GAS6 GAS7 GASK1B GATA2 GBGT1 GBP4 GCSAM GDPD1 GDPD5 GFI1 GGT1 GIMAP2 GIMAP4 GIMAP6 GIMAP8 GIPR GLIPR2 GLUL GNGT2 GOLGA8H GPAT3 GPC2 GPR132 GPR146 GPR19 GPR65 GPT GPX3 GRAP GRIN2D GRK5 GSN GSTA4 GTF2IRD2B GTF3C5 GZMM H1-2 H2AC6 H2BC11 H2BC12 H2BC21 H2BC4 H2BC5 H2BC6 H2BC8 H3C10 H4C8 HACD1 HAGHL HAP1 HAS3 HAVCR2 HBA2 HBEGF HCN2 HDAC11 HDAC7 HEMGN HES5 HFE HIVEP3 HKDC1 HLA-B HLA-DPB1 HLA-DRA HLA-E HMBS HMGCS1 HMOX1 HMX3 HOMER3 HOXB6 HPGD HPGDS HRC HSD11B2 HSD3B7 HVCN1 HYAL1 ICAM2 ICOSLG IDH1 IFI16 IFI27 IFI6 IFITM1 IFITM3 IFNLR1 IFT122 IGFBP4 IGFBP7 IGLL1 IKZF3 IL10RA IL12RB1 IL17REL IL18R1 IL1A IL1B IL1R1 IL21R IL23A IL23R IL2RB IL2RG IL40 IL7 IL7R IMPDH1 INHBE INKA1 INPP5J INSIG1 IQSEC3 IRAG2 IRF2BPL IRF4 IRF8 IRX5 ITGA5 ITGA7 ITGAL ITGAM ITGAX ITGB2 ITGB7 ITM2A IZUMO1 JAG1 JAK3 JCHAIN JPH3 KAT2B KCNAB2 KCNE3 KCNK6 KCNN4 KCTD17 KCTD7 KIAA0513 KIFC3 KLF1 KLF2 KLHDC7B KLHL22 KLHL24 KLHL27 KLRC2 KRABD2 KRT18 KRT8 L1CAM LAMB3 LAMB4 LAMC3 LAT2 LAX1 LBH LCK LDB1 LFNG LGALS3BP LGALS9 LGMN LGR6 LHFPL2 LIF LMF1 LMO2 LMO3 LOC102723996 LPAR5 LPCAT2 LPXN LRP1 LRP10 LRP4 LRRC23 LRRC25 LRRC28 LRRC63 LRRC7 LRRC8E LRRIQ3 LRRN2 LSP1 LSS LST1 LTBP2 LTBR LTC4S LTK LY75 LY96 LYST LYZ MAP3K12 MAP3K9 MAPK11 MARCHF2 MCOLN2 MCRIP1 MDK ME1 MERTK MFSD2A MFSD2B MFSD6 MGLL MGST1 MGST3 MICALL2 MME MOCOS MOV10L1 MPIG6B MPZ MPZL2 MPZL3 MRAP2 MRGPRE MS4A1 MS4A3 MSMO1 MST1 MT1F MTAP MVP MXD4 MXRA7 MYADML2 MYLK MYO18B MYO1C MYO1F MYO1G MYRF MZB1 NAP1L3 NCF1 NCF2 NCF4 NDRG1 NDST1 NECTIN1 NEDD9 NEK3 NEXN NFILZ NHSL1 NIBAN2 NIBAN3 NID1 NINJ1 NKG7 NLGN2 NLRC3 NLRC5 NLRP5 NMU NOS3 NOXA1 NPB NPC1L1 NPHP3 NR2F2 NRIP3 NRP2 NRTN NRXN2 NT5C3B NTS NUDT7 NUTM2A NUTM2D NUTM2E NXF3 OAS2 OAT ODAD1 OPTN OSBPL10 OSGIN1 OSM PACSIN1 PALM2AKAP2 PAQR7 PARD3B PATL2 PCBP4 PCDH11X PCDH9 PCK2 PCLO PCSK1 PCSK9 PCYT1B PDGFRB PDIA2 PDK2 PDLIM2 PEAR1 PFKFB4 PGF PHACTR1 PHKG1 PHOSPHO1 PHYH PIAS3 PIGZ PIK3R6 PINK1 PKLR PLA2G6 PLD4 PLEK2 PLEKHA6 PLEKHG5 PLEKHH2 PLEKHH3 PLPP7 PLPPR2 PLVAP PLXNA1 PLXNA2 PLXND1 PMM1 PNCK PNMT PODNL1 POLI POU2AF1 PPARD PPFIBP1 PPP1R13L PRAG1 PRDM8 PRDX2 PRF1 PRG2 PRKAR1B PRKAR2B PRL PROCR PRPH PRR9 PRRT2 PRSS57 PRSS8 PRTFDC1 PRXL2B PSD3 PSMB8 PSTPIP1 PTGDR2 PTGS1 PTPN3 PTPN6 PTPRB PTPRD PTPRR PYHIN1 PYROXD2 QTMAN RAB11B RAB20 RAB26 RAB31 RAB32 RAB44 RAG1 RAG2 RAP1GAP RAPGEF2 RASGRP4 RASSF2 RASSF6 RBMS2 RBP5 RCAN3 RCSD1 RENBP RFESD RGS3 RGS9 RHAG RHEX RNASE6 RNF144A RNF157 RNF182 RNF43 RPP25 RRAGD RSAD2 RTN2 RTN4R RUBCNL RUSC2 RYR2 S100A1 S100A13 S100A4 S100A5 S100A6 SACK1A SAMD15 SARDH SASH3 SAT2 SAXO4 SBF2 SCAMP5 SCARB1 SCART1 SCD SCN4A SCN9A SDK2 SDSL SEC14L2 SEC14L4 SELPLG SEMA4A SEMA5A SEMA6C SERPINE1 SERPINI1 SESN3 SH2D2A SH2D3A SH3TC1 SIDT1 SIDT2 SIGIRR SIGLEC10 SIGLEC12 SIGLEC8 SIT1 SLA SLA2 SLAMF6 SLC11A1 SLC12A5 SLC15A3 SLC16A9 SLC17A9 SLC1A4 SLC22A23 SLC22A4 SLC23A1 SLC25A37 SLC25A48 SLC37A1 SLC37A2 SLC38A5 SLC40A1 SLC43A3 SLC44A4 SLC45A4 SLC46A3 SLC4A8 SLC66A1 SLC6A19 SLC6A9 SLC7A7 SLC7A8 SLC9A9 SLCO2B1 SLCO3A1 SLCO4A1 SLCO4C1 SLFN14 SLFN5 SMIM14 SMIM3 SMOX SMPD1 SNAI3 SNPH SNTB1 SNX20 SOCS1 SORBS1 SPATS2L SPDYC SPEG SPINK5 SPINT1 SPOCK2 SPON2 SPTAN1 SPTBN2 SRC SRL SRMS ST14 ST6GALNAC1 ST6GALNAC3 STAB1 STAM STAR STARD8 STARD9 STAT5A STING1 STOX1 STS STX3 STXBP1 STXBP5 STYK1 SUSD3 SVOPL SYK SYNGR1 SYNPO2 SYP SYT11 SYTL1 TAFA2 TAGLN TANC1 TAS1R1 TASL TBC1D8B TCAP TCL1A TCP11L2 TDRKH TEK TENT5A TEX19 TFAP4 TGFB3 TGFBR3 THEMIS2 THRB TIE1 TIGAR TIMP3 TINAGL1 TK2 TLCD2 TLCD5 TLDC2 TLE2 TLE6 TLR4 TLR6 TM6SF1 TMC5 TMC6 TMC8 TMEM154 TMEM156 TMEM187 TMEM273 TMEM52 TMEM54 TMEM71 TMEM97 TMOD1 TMPRSS4 TNFAIP2 TNFAIP3 TNFAIP8 TNFRSF25 TNFRSF8 TNFSF14 TNNT1 TNS1 TNS3 TNS4 TNXB TP53I3 TP53INP2 TPM4 TPPP TPSAB1 TPSB2 TPSD1 TPSG1 TRAF1 TRAF3IP3 TREML2 TRIB1 TRIM22 TRIM29 TRIM6 TRIM67 TRNP1 TRPC1 TSEN54 TSHR TSPAN32 TTC24 TUBA1A TUBB1 TUBG2 TXLNB TYMP TYRO3 TYROBP UBE2H UBXN10 UMODL1 USP43 VMAC VPREB3 VPS9D1 VSIG10L WASF3 WDSUB1 WFS1 WIPF1 WIPI1 WNT10A WNT10B WNT6 WNT9A WSCD2 YBX2 YPEL1 YPEL3 YPEL5 ZAP70 ZBTB16 ZC3H12B ZC3H6 ZFP3 ZFP36 ZFP36L2 ZFP92 ZG16B ZHX2 ZMAT5 ZNF175 ZNF232 ZNF32 ZNF385A ZNF385C ZNF396 ZNF442 ZNF446 ZNF467 ZNF48 ZNF487 ZNF563 ZNF648 ZNF697 ZNF831 ZNF852 ZNF862 ZYX
Column: 40164_2026_847_MOESM2_ESM.xlsx-NALM-20_-_BRM014_vs_Control-Ensembl_ID

Genes (993): A4GALT AACS ABAT ABCA1 ABCB1 ABCG1 ABHD4 ABHD8 ABTB1 ACBD7 ACKR1 ACOXL ACP3 ACP6 ACSBG1 ACSF2 ACSS1 ADA2 ADAM15 ADAMTS13 ADAMTS14 ADAMTS6 ADAP1 ADD2 ADGRB2 ADGRG1 ADGRL1 ADGRL2 ADM ADTRP AEBP1 AGBL2 AGO4 AHNAK AHNAK2 AHR AHSP AIF1 AIF1L AIG1 AJUBA AKAP13 AKR1C1 AKR1C2 AKR1C3 ALAS2 ALCAM ALDH1A1 ALDH3B1 ALOX5 AMDHD1 AMER1 AMHR2 AMN AMN1 ANK3 ANKRD27 ANKRD33B ANKRD6 ANO9 ANPEP ANTXR2 ANXA2R APBB2 APLN APLNR APLP1 APOBEC2 APOBEC3F APOBR APOL1 AQP1 AQP10 ARHGAP22 ARHGAP23 ARHGAP25 ARHGAP30 ARHGAP31 ARHGAP42 ARHGAP6 ARHGAP9 ARHGEF40 ARID3B ARL11 ARMH1 ARRDC4 ARSD ASB9 ASIC1 ASIC3 ASIC4 ATOSA ATP1A2 AZGP1 B4GALNT3 BAHCC1 BAIAP2L1 BAIAP2L2 BAMBI BANK1 BBS12 BCL3 BCL6 BCL6B BEGAIN BEST3 BIK BLNK BLVRB BMERB1 BMF BMP2K BMP3 BNIP3 BRSK1 BST2 BTBD19 BTG2 BTK C11orf21 C12orf75 C16orf54 C17orf100 C1orf116 C1orf21 C20orf203 C2orf76 C3orf18 C3orf80 CA1 CA2 CA9 CABLES1 CACFD1 CADM1 CALCOCO1 CALCRL CAMK1 CAMKV CAMSAP2 CAPG CAPN5 CAPS CARD11 CARD16 CARD9 CASP1 CASTOR2 CATSPER1 CBX2 CCDC102A CCDC121 CCDC136 CCDC74A CCDC74B CCDC88B CCDC92 CCDC9B CCNG2 CCR2 CCR5 CCR7 CCRL2 CD163L1 CD19 CD22 CD27 CD276 CD300A CD38 CD3D CD4 CD44 CD48 CD52 CD7 CD74 CD79B CD84 CD96 CDH1 CDH23 CDH24 CDHR4 CDKN1C CDPF1 CEBPD CEL CELA2B CELSR1 CELSR3 CEP170B CES4A CETP CFAP418 CHST15 CIITA CIMAP1B CLCN4 CLDN4 CLEC11A CLN3 CLU CMPK2 CMTM3 CNOT12 COL6A5 CORO1A COXFA4L2 CPAMD8 CPEB4 CPS1 CRAT CRB2 CRB3 CREB3L1 CREB5 CRLF1 CRPPA CRYBA4 CRYL1 CSAD CSF2RB CST7 CTSF CTSS CTSV CTSW CUL7 CXCL8 CXCR4 CYBA CYFIP2 CYP1B1 CYRIA CYTIP DAPK1 DAPP1 DDN DDX43 DENND1C DENND2D DEPP1 DES DGAT2 DGKG DHCR7 DLG3 DLL4 DMD DNAAF3 DNAJB2 DNAJC12 DNAJC28 DNM3 DOK2 DOK3 DPEP1 DPYSL2 DRAM1 DTX3 DUSP16 DUSP2 DUSP23 DYRK1B ECHDC2 EFCAB12 EFHC2 EGFL7 EGR1 EHD2 EHD4 ELFN2 ELL2 ELOVL6 EMILIN1 EMP2 ENG ENPP3 EPAS1 EPB42 EPOR ERMAP ERVH48-1 ESR1 ESR2 ESRP2 ETS1 ETV5 EVA1C EVI2B EVL EZH1 F8 FABP6 FADS1 FADS2 FAM124B FAM153A FAM171A2 FAM178B FAM86B1 FBLN5 FBN1 FBXO10 FBXO32 FBXO44 FCER1A FCGR2A FCGR2B FCMR FCRL1 FCRLA FES FGD3 FGD4 FGF2 FGFR3 FLI1 FLNA FMNL1 FN3K FOXL1 FOXO6 FPR3 FRMD4B FRY FST FUT1 FYN FZD7 GABRB2 GAD1 GADD45A GAL GALNS GALNT14 GALNT18 GAS2L2 GAS6 GAS7 GASK1B GATA2 GBGT1 GBP4 GCSAM GDPD1 GDPD5 GFI1 GGT1 GIMAP2 GIMAP4 GIMAP6 GIMAP8 GIPR GLIPR2 GLUL GNGT2 GOLGA8H GPAT3 GPC2 GPR132 GPR146 GPR19 GPR65 GPT GPX3 GRAP GRIN2D GRK5 GSN GSTA4 GTF2IRD2B GTF3C5 GZMM H1-2 H2AC6 H2BC11 H2BC12 H2BC21 H2BC4 H2BC5 H2BC6 H2BC8 H3C10 H4C8 HACD1 HAGHL HAP1 HAS3 HAVCR2 HBA2 HBEGF HCN2 HDAC11 HDAC7 HEMGN HES5 HFE HIVEP3 HKDC1 HLA-B HLA-DPB1 HLA-DRA HLA-E HMBS HMGCS1 HMOX1 HMX3 HOMER3 HOXB6 HPGD HPGDS HRC HSD11B2 HSD3B7 HVCN1 HYAL1 ICAM2 ICOSLG IDH1 IFI16 IFI27 IFI6 IFITM1 IFITM3 IFNLR1 IFT122 IGFBP4 IGFBP7 IGLL1 IKZF3 IL10RA IL12RB1 IL17REL IL18R1 IL1A IL1B IL1R1 IL21R IL23A IL23R IL2RB IL2RG IL40 IL7 IL7R IMPDH1 INHBE INKA1 INPP5J INSIG1 IQSEC3 IRAG2 IRF2BPL IRF4 IRF8 IRX5 ITGA5 ITGA7 ITGAL ITGAM ITGAX ITGB2 ITGB7 ITM2A IZUMO1 JAG1 JAK3 JCHAIN JPH3 KAT2B KCNAB2 KCNE3 KCNK6 KCNN4 KCTD17 KCTD7 KIAA0513 KIFC3 KLF1 KLF2 KLHDC7B KLHL22 KLHL24 KLRC2 KRABD2 KRT18 KRT8 L1CAM LAMB3 LAMB4 LAMC3 LAT2 LAX1 LBH LCK LDB1 LFNG LGALS3BP LGALS9 LGMN LGR6 LHFPL2 LIF LMF1 LMO2 LMO3 LOC102723996 LPAR5 LPCAT2 LPXN LRP1 LRP10 LRP4 LRRC23 LRRC25 LRRC28 LRRC63 LRRC7 LRRC8E LRRIQ3 LRRN2 LSP1 LSS LST1 LTBP2 LTBR LTC4S LTK LY75 LY96 LYST LYZ MAP3K12 MAP3K9 MAPK11 MARCHF2 MCOLN2 MCRIP1 MDK ME1 MERTK MFSD2A MFSD2B MFSD6 MGLL MGST1 MGST3 MICALL2 MME MOCOS MOV10L1 MPIG6B MPZ MPZL2 MPZL3 MRAP2 MRGPRE MS4A1 MS4A3 MSMO1 MST1 MT1F MTAP MVP MXD4 MXRA7 MYADML2 MYLK MYO18B MYO1C MYO1F MYO1G MYRF MZB1 NAP1L3 NCF1 NCF2 NCF4 NDRG1 NDST1 NECTIN1 NEDD9 NEK3 NEXN NFILZ NHSL1 NIBAN2 NIBAN3 NID1 NINJ1 NKG7 NLGN2 NLRC3 NLRC5 NLRP5 NMU NOS3 NOXA1 NPB NPC1L1 NPHP3 NR2F2 NRIP3 NRP2 NRTN NRXN2 NT5C3B NTS NUDT7 NUTM2A NUTM2D NUTM2E NXF3 OAS2 OAT ODAD1 OPTN OSBPL10 OSGIN1 OSM PACSIN1 PALM2AKAP2 PAQR7 PARD3B PATL2 PCBP4 PCDH11X PCDH9 PCK2 PCLO PCSK1 PCSK9 PCYT1B PDGFRB PDIA2 PDK2 PDLIM2 PEAR1 PFKFB4 PGF PHACTR1 PHKG1 PHOSPHO1 PHYH PIAS3 PIGZ PIK3R6 PINK1 PKLR PLA2G6 PLD4 PLEK2 PLEKHA6 PLEKHG5 PLEKHH2 PLEKHH3 PLPP7 PLPPR2 PLVAP PLXNA1 PLXNA2 PLXND1 PMM1 PNCK PNMT PODNL1 POLI POU2AF1 PPARD PPFIBP1 PPP1R13L PRAG1 PRDM8 PRDX2 PRF1 PRG2 PRKAR1B PRKAR2B PRL PROCR PRPH PRR9 PRRT2 PRSS57 PRSS8 PRTFDC1 PRXL2B PSD3 PSMB8 PSTPIP1 PTGDR2 PTGS1 PTPN3 PTPN6 PTPRB PTPRD PTPRR PYHIN1 PYROXD2 QTMAN RAB11B RAB20 RAB26 RAB31 RAB32 RAB44 RAG1 RAG2 RAP1GAP RAPGEF2 RASGRP4 RASSF2 RASSF6 RBMS2 RBP5 RCAN3 RCSD1 RENBP RFESD RGS3 RGS9 RHAG RHEX RNASE6 RNF144A RNF157 RNF182 RNF43 RPP25 RRAGD RSAD2 RTN2 RTN4R RUBCNL RUSC2 RYR2 S100A1 S100A13 S100A4 S100A5 S100A6 SACK1A SAMD15 SARDH SASH3 SAT2 SAXO4 SBF2 SCAMP5 SCARB1 SCART1 SCD SCN4A SCN9A SDK2 SDSL SEC14L2 SEC14L4 SELPLG SEMA4A SEMA5A SEMA6C SERPINE1 SERPINI1 SESN3 SH2D2A SH2D3A SH3TC1 SIDT1 SIDT2 SIGIRR SIGLEC10 SIGLEC12 SIGLEC8 SIT1 SLA SLA2 SLAMF6 SLC11A1 SLC12A5 SLC15A3 SLC16A9 SLC17A9 SLC1A4 SLC22A23 SLC22A4 SLC23A1 SLC25A37 SLC25A48 SLC37A1 SLC37A2 SLC38A5 SLC40A1 SLC43A3 SLC44A4 SLC45A4 SLC46A3 SLC4A8 SLC66A1 SLC6A19 SLC6A9 SLC7A7 SLC7A8 SLC9A9 SLCO2B1 SLCO3A1 SLCO4A1 SLCO4C1 SLFN14 SLFN5 SMIM14 SMIM3 SMOX SMPD1 SNAI3 SNPH SNTB1 SNX20 SOCS1 SORBS1 SPATS2L SPDYC SPEG SPINK5 SPINT1 SPOCK2 SPON2 SPTAN1 SPTBN2 SRC SRL SRMS ST14 ST6GALNAC1 ST6GALNAC3 STAB1 STAM STAR STARD8 STARD9 STAT5A STING1 STOX1 STS STX3 STXBP1 STXBP5 STYK1 SUSD3 SVOPL SYK SYNGR1 SYNPO2 SYP SYT11 SYTL1 TAFA2 TAGLN TANC1 TAS1R1 TASL TBC1D8B TCAP TCL1A TCP11L2 TDRKH TEK TENT5A TEX19 TFAP4 TGFB3 TGFBR3 THEMIS2 THRB TIE1 TIGAR TIMP3 TINAGL1 TK2 TLCD2 TLCD5 TLDC2 TLE2 TLE6 TLR4 TLR6 TM6SF1 TMC5 TMC6 TMC8 TMEM154 TMEM156 TMEM187 TMEM273 TMEM52 TMEM54 TMEM71 TMEM97 TMOD1 TMPRSS4 TNFAIP2 TNFAIP3 TNFAIP8 TNFRSF25 TNFRSF8 TNFSF14 TNNT1 TNS1 TNS3 TNS4 TNXB TP53I3 TP53INP2 TPM4 TPPP TPSAB1 TPSB2 TPSD1 TPSG1 TRAF1 TRAF3IP3 TREML2 TRIB1 TRIM22 TRIM29 TRIM6 TRIM67 TRNP1 TRPC1 TSEN54 TSHR TSPAN32 TTC24 TUBA1A TUBB1 TUBG2 TXLNB TYMP TYRO3 TYROBP UBE2H UBXN10 UMODL1 USP43 VMAC VPREB3 VPS9D1 VSIG10L WASF3 WDSUB1 WFS1 WIPF1 WIPI1 WNT10A WNT10B WNT6 WNT9A WSCD2 YBX2 YPEL1 YPEL3 YPEL5 ZAP70 ZBTB16 ZC3H12B ZC3H6 ZFP3 ZFP36 ZFP36L2 ZFP92 ZG16B ZHX2 ZMAT5 ZNF175 ZNF232 ZNF32 ZNF385A ZNF385C ZNF396 ZNF442 ZNF446 ZNF467 ZNF48 ZNF487 ZNF563 ZNF648 ZNF697 ZNF831 ZNF852 ZNF862 ZYX
Column: 40164_2026_847_MOESM2_ESM.xlsx-NALM-20_-_BRM014_vs_Control-symbol

Genes (538): ABI3 ABTB3 ACOT11 ACTG2 ACVR2A ADAM33 ADAMTS18 ADAMTS19 ADCY1 ADGRB1 ADGRF3 ADGRG1 ADM ADTRP AFDN AGBL2 ALDH1A2 AMIGO1 AMOT ANGPTL2 ANO9 ANTXR1 ANTXR2 ANXA1 AOX1 APBA2 APBB1 APOBEC3G APOBR APOL3 APOL6 ARHGAP29 ARHGAP31 ARHGEF11 ARHGEF12 ARL11 ARMC12 ARSG ATP10D ATP6V0A1 BACH2 BAMBI BCAS3 BCL11B BEGAIN BICRAL BIN1 BMF BRSK2 BTG2 C12orf75 C16orf89 C1QTNF6 C3orf18 C5 CA9 CABCOCO1 CACNA1H CACNB4 CAPN5 CAPS2 CARD11 CCDC121 CCDC24 CCND2 CCR4 CCR5 CCR7 CD1B CD1E CD244 CD27 CD34 CD37 CD4 CD48 CD5 CD52 CD55 CD6 CD69 CD84 CD8B CDKN1C CDR2L CDYL2 CEBPE CEP170 CFAP184 CHI3L2 CHRNE CLEC2D CLN3 CLU CNR2 COBLL1 COL1A1 COL4A3 COL9A3 COTL1 CRACD CREB3L3 CST7 CTHRC1 CTSF CTSH CTSS CTSW CTTN CXCR4 CYTIP DAB2IP DAPK1 DDN DENND5A DHRS12 DISP2 DISP3 DLEC1 DLX2 DMGDH DMPK DMTN DMWD DOCK9 DOK4 DPF3 DTX1 DUSP16 DYRK1B EBF1 EFHC1 EGR1 EHD2 EHD3 EMB ENHO ENOX1 EOMES EPHA10 EPN2 ERMP1 ERVH48-1 ETV5 EVA1B EXPH5 F13A1 F2RL2 FA2H FAH FAM171B FAM241A FAM53A FAS FBN1 FBXO24 FBXO32 FCGBP FCMR FGD5 FHIT FLNA FLRT3 FMR1 FOXB1 FOXD1 GAB2 GADD45A GALNT9 GBP1 GCHFR GCNT1 GCSAM GGACT GIMAP4 GIMAP7 GJA3 GLB1L GLB1L3 GLCCI1 GLIS2 GNA15 GNG4 GNGT2 GOLM1 GORASP1 GPA33 GPC1 GPER1 GPR146 GPR160 GPR161 GPR3 GRAP2 GSDME GSN GSTA4 GZMA GZMM H2AC6 H2BC12 H2BC15 H2BC5 HELZ2 HES1 HHAT HHLA2 HID1 HMGCS1 HMX3 HOXD8 HPSE HSH2D HYLS1 ICA1 ID2 ID3 IFI44 IFITM1 IKZF3 IL10RA IL1R2 IL22RA2 IL26 IL2RG IL4R IPCEF1 IQCN IRS2 ISM1 ITGA6 ITGAL ITM2A JAK3 JAKMIP3 JAZF1 JUP KANK2 KAT2B KCNA3 KCNC3 KCNH8 KCNMA1 KCTD15 KDM1B KIF21B KLF2 KLF7 KLHL29 KLHL36 KRT1 KRT2 KRT72 KRT73 KSR2 LFNG LGALS1 LGALS3BP LGALS9 LHFPL2 LHX4 LLGL2 LMO7 LNPEP LONRF2 LONRF3 LOXL1 LOXL2 LPAR6 LPXN LRP1 LRP10 LRRC28 LRRC3 LSAMP LSP1 LST1 LTB MAP1A MAP7 MAPRE3 MAPT MCF2L MDH1B MDK MEF2D MERTK MFAP4 MFSD2A MICA MINDY1 MIOX MPIG6B MPZ MTURN MXD4 MXRA7 MYCBPAP MYLIP MYO1F MYO5C MYT1 MZB1 NAB2 NATD1 NBEA NBPF15 NBPF20 NBPF9 NCKAP1 NDFIP2 NDUFV2 NECTIN1 NEDD4L NEGR1 NEIL2 NEK3 NEK5 NETO1 NINJ2 NKD2 NKG7 NLRP1 NOTCH2 NOTCH2NLC NOTCH3 NSMF NTRK1 OBSCN OTX2 P2RX1 PAPLN PAPSS2 PAQR7 PAX6 PCDH12 PEX5L PFKM PGM2L1 PHLDB1 PHYH PIK3IP1 PJA1 PLAAT4 PLCL1 PLEKHG3 PLEKHH3 PLPP5 PLPPR2 PLXDC1 PLXNB1 PLXNC1 PLXND1 PMEPA1 PNPLA7 PNRC1 POU2F2 PPFIA4 PPM1H PPP1R3D PRDM8 PREX2 PRKCH PRKCQ PROS1 PRPF40B PRRT2 PRUNE2 PSME1 PSTPIP1 PTGER3 PTGES3L PTK2 PTMS PTPN3 RAB3GAP1 RAB44 RAB6B RAG1 RAG2 RALGPS2 RAP1GAP2 RASAL1 RASGEF1B RASSF2 RBPMS2 RCBTB2 RENBP RESF1 RFFL RGS3 RHOBTB3 RINL RIPOR2 RNASE6 RNF215 ROPN1B RPS6KA2 S100A5 S100Z SAT2 SCARF2 SCN9A SDC3 SELENOM SELENON SELL SEMA4C SEMA4G SEMA7A SESN3 SH2D1A SH2D3A SH2D3C SH3BP5 SH3TC1 SHISA2 SIRPB1 SIT1 SIX5 SLAMF6 SLAMF7 SLC14A1 SLC18A2 SLC23A1 SLC2A3 SLC37A2 SLC43A3 SLC60A1 SLC6A20 SLC7A11 SLC7A7 SLC7A8 SLIT1 SMARCA1 SMIM33 SNTA1 SNTB1 SNTB2 SNX33 SOAT2 SOCS2 SORL1 SOX15 SOX5 SPATS2L SPNS2 SPON2 SPRED3 STAT4 STC2 STOX1 STPG1 STRA6 STX1A STX3 STXBP5L SULT1B1 SVOPL SYNE1 SYP SYT1 SYT11 SYT3 TAGAP TC2N TCAF2 TCF7 TCF7L2 TENT5C TERT TESMIN TEX19 TGFA TGFBR3 TIPE2 TK2 TKFC TKTL1 TLCD5 TLE6 TLN2 TLR6 TMA7B TMC8 TMEM121B TMEM145 TMEM14C TMEM151A TMEM151B TMEM42 TMEM52 TMEM59L TMEM63B TMEM63C TMEM64 TMEM71 TMOD1 TMPRSS3 TNFAIP2 TNFRSF21 TNFSF8 TNFSF9 TNIK TP53INP1 TPO TRAF1 TRAF3IP3 TRANK1 TRDMT1 TRIM2 TSHR TSHZ3 TTC16 TTC28 TTC39B TUBA4A TYSND1 UBASH3A UBXN10 WBP1 WDFY4 WHRN WNT10B WSB2 XPNPEP2 XYLT1 YPEL2 YPEL5 ZBED5 ZBTB16 ZBTB32 ZBTB8A ZFP3 ZNF487 ZNF792 ZSCAN31 ZYX
Column: 40164_2026_847_MOESM2_ESM.xlsx-RS4_11_-_BRM014_vs_Control-Ensembl_ID

Genes (539): ABI3 ABTB3 ACOT11 ACTG2 ACVR2A ADAM33 ADAMTS18 ADAMTS19 ADCY1 ADGRB1 ADGRF3 ADGRG1 ADM ADTRP AFDN AGBL2 ALDH1A2 AMIGO1 AMOT ANGPTL2 ANO9 ANTXR1 ANTXR2 ANXA1 AOX1 APBA2 APBB1 APOBEC3G APOBR APOL3 APOL6 ARHGAP29 ARHGAP31 ARHGEF11 ARHGEF12 ARL11 ARMC12 ARSG ATP10D ATP6V0A1 BACH2 BAMBI BCAS3 BCL11B BEGAIN BICRAL BIN1 BMF BRSK2 BTG2 C12orf75 C16orf89 C1QTNF6 C3orf18 C5 CA9 CABCOCO1 CACNA1H CACNB4 CAPN5 CAPS2 CARD11 CCDC121 CCDC24 CCND2 CCR4 CCR5 CCR7 CD1B CD1E CD244 CD27 CD34 CD37 CD4 CD48 CD5 CD52 CD55 CD6 CD69 CD84 CD8B CDKN1C CDR2L CDYL2 CEBPE CEP170 CFAP184 CHI3L2 CHRNE CLEC2D CLN3 CLU CNR2 COBLL1 COL1A1 COL4A3 COL9A3 COTL1 CRACD CREB3L3 CST7 CTHRC1 CTSF CTSH CTSS CTSW CTTN CXCR4 CYTIP DAB2IP DAPK1 DDN DENND5A DHRS12 DISP2 DISP3 DLEC1 DLX2 DMGDH DMPK DMTN DMWD DOCK9 DOK4 DPF3 DTX1 DUSP16 DYRK1B EBF1 EFHC1 EGR1 EHD2 EHD3 EMB ENHO ENOX1 EOMES EPHA10 EPN2 ERMP1 ERVH48-1 ETV5 EVA1B EXPH5 F13A1 F2RL2 FA2H FAH FAM171B FAM241A FAM53A FAS FBN1 FBXO24 FBXO32 FCGBP FCMR FGD5 FHIT FLNA FLRT3 FMR1 FOXB1 FOXD1 GAB2 GADD45A GALNT9 GBP1 GCHFR GCNT1 GCSAM GGACT GIMAP4 GIMAP7 GJA3 GLB1L GLB1L3 GLCCI1 GLIS2 GNA15 GNG4 GNGT2 GOLM1 GORASP1 GPA33 GPC1 GPER1 GPR146 GPR160 GPR161 GPR3 GRAP2 GSDME GSN GSTA4 GZMA GZMM H2AC6 H2BC12 H2BC15 H2BC5 HELZ2 HES1 HHAT HHLA2 HID1 HMGCS1 HMX3 HOXD8 HPSE HSH2D HYLS1 ICA1 ID2 ID3 IFI44 IFITM1 IKZF3 IL10RA IL1R2 IL22RA2 IL26 IL2RG IL4R IPCEF1 IQCN IRS2 ISM1 ITGA6 ITGAL ITM2A JAK3 JAKMIP3 JAZF1 JUP KANK2 KAT2B KCNA3 KCNC3 KCNH8 KCNMA1 KCTD15 KDM1B KIF21B KLF2 KLF7 KLHL29 KLHL36 KRT1 KRT2 KRT72 KRT73 KSR2 LFNG LGALS1 LGALS3BP LGALS9 LHFPL2 LHX4 LLGL2 LMO7 LNPEP LOC107985876 LONRF2 LONRF3 LOXL1 LOXL2 LPAR6 LPXN LRP1 LRP10 LRRC28 LRRC3 LSAMP LSP1 LST1 LTB MAP1A MAP7 MAPRE3 MAPT MCF2L MDH1B MDK MEF2D MERTK MFAP4 MFSD2A MICA MINDY1 MIOX MPIG6B MPZ MTURN MXD4 MXRA7 MYCBPAP MYLIP MYO1F MYO5C MYT1 MZB1 NAB2 NATD1 NBEA NBPF15 NBPF20 NBPF9 NCKAP1 NDFIP2 NDUFV2 NECTIN1 NEDD4L NEGR1 NEIL2 NEK3 NEK5 NETO1 NINJ2 NKD2 NKG7 NLRP1 NOTCH2 NOTCH2NLC NOTCH3 NSMF NTRK1 OBSCN OTX2 P2RX1 PAPLN PAPSS2 PAQR7 PAX6 PCDH12 PEX5L PFKM PGM2L1 PHLDB1 PHYH PIK3IP1 PJA1 PLAAT4 PLCL1 PLEKHG3 PLEKHH3 PLPP5 PLPPR2 PLXDC1 PLXNB1 PLXNC1 PLXND1 PMEPA1 PNPLA7 PNRC1 POU2F2 PPFIA4 PPM1H PPP1R3D PRDM8 PREX2 PRKCH PRKCQ PROS1 PRPF40B PRRT2 PRUNE2 PSME1 PSTPIP1 PTGER3 PTGES3L PTK2 PTMS PTPN3 RAB3GAP1 RAB44 RAB6B RAG1 RAG2 RALGPS2 RAP1GAP2 RASAL1 RASGEF1B RASSF2 RBPMS2 RCBTB2 RENBP RESF1 RFFL RGS3 RHOBTB3 RINL RIPOR2 RNASE6 RNF215 ROPN1B RPS6KA2 S100A5 S100Z SAT2 SCARF2 SCN9A SDC3 SELENOM SELENON SELL SEMA4C SEMA4G SEMA7A SESN3 SH2D1A SH2D3A SH2D3C SH3BP5 SH3TC1 SHISA2 SIRPB1 SIT1 SIX5 SLAMF6 SLAMF7 SLC14A1 SLC18A2 SLC23A1 SLC2A3 SLC37A2 SLC43A3 SLC60A1 SLC6A20 SLC7A11 SLC7A7 SLC7A8 SLIT1 SMARCA1 SMIM33 SNTA1 SNTB1 SNTB2 SNX33 SOAT2 SOCS2 SORL1 SOX15 SOX5 SPATS2L SPNS2 SPON2 SPRED3 STAT4 STC2 STOX1 STPG1 STRA6 STX1A STX3 STXBP5L SULT1B1 SVOPL SYNE1 SYP SYT1 SYT11 SYT3 TAGAP TC2N TCAF2 TCF7 TCF7L2 TENT5C TERT TESMIN TEX19 TGFA TGFBR3 TIPE2 TK2 TKFC TKTL1 TLCD5 TLE6 TLN2 TLR6 TMA7B TMC8 TMEM121B TMEM145 TMEM14C TMEM151A TMEM151B TMEM42 TMEM52 TMEM59L TMEM63B TMEM63C TMEM64 TMEM71 TMOD1 TMPRSS3 TNFAIP2 TNFRSF21 TNFSF8 TNFSF9 TNIK TP53INP1 TPO TRAF1 TRAF3IP3 TRANK1 TRDMT1 TRIM2 TSHR TSHZ3 TTC16 TTC28 TTC39B TUBA4A TYSND1 UBASH3A UBXN10 WBP1 WDFY4 WHRN WNT10B WSB2 XPNPEP2 XYLT1 YPEL2 YPEL5 ZBED5 ZBTB16 ZBTB32 ZBTB8A ZFP3 ZNF487 ZNF792 ZSCAN31 ZYX
Column: 40164_2026_847_MOESM2_ESM.xlsx-RS4_11_-_BRM014_vs_Control-symbol

Paper: PMC13779866
